Gene lists read by software from the paper's tables and supplementary files (Rummagene). Names were converted to human gene symbols, whatever the organism studied; row order is not kept.

Genes (99): ABLIM1 ACACB ADIPOR1 ADM AK4 ANKRD34B ANKRD9 ATG9B BACH2 CAMK4 CAPN5 CCR7 CCRL2 CEBPB CETP CFAP54 CHMP7 CLU CYP2U1 DBNDD1 DCHS1 DDR1 DERL3 DISC1 EEIG1 EGF FAM111B FCGBP FOLR2 GAS2L1 GRAP HCAR2 HCAR3 HPCAL4 HSP90B1 HSPA1A HSPA1B IFI27 IGFBP2 IL23A ITGA2B JCHAIN LEF1 LGALS3 LILRB4 LMO7 LRRN3 LTK MITF MPIG6B MPP1 MZB1 NELL2 NFIL3 NOG NT5E OSM PAQR8 PCYT1B PF4 PLEKHG4 PLPP3 PLXNB3 RORC SAMD14 SDC2 SERPING1 SEZ6L SLC4A10 SLC7A6 SLIT1 SMIM1 SNCA STMN3 TCF7 TERT THNSL1 TMEM158 TMEM38A TMOD1 TNFRSF17 TRIB1 TSHR VCAN VSIG1 XCL1 YBX3 ZFP3 ZFP82 ZIK1 ZNF134 ZNF239 ZNF256 ZNF382 ZNF391 ZNF551 ZNF607 ZNF835 ZSCAN18
Column: 41392_2023_1466_MOESM5_ESM.xlsx-Overlapped_genes-GeneName
Caption: significant overlap between age-related genes and COVID-19-regulated genes4–6 (Supplementary Fig. 9a, b and Data **S4**)  Supplementary Data S4

Genes (98): ABCC1 ACY3 AFF1 ARRDC3 B4GALT3 B4GALT5 BLOC1S6 CD69 CDC42SE1 CDKN1A COPS7A CORO2B CYP39A1 DGKD DIPK1A DNAJC2 FNDC3B GABARAPL1 GABPB2 GADD45A GRHPR H1-2 H1-3 H2AC11 H2AC12 H2AC15 H2AC25 H2AC4 H2AC7 H2AC8 H2BC11 H2BC12 H2BC15 H2BC26 H2BC3 H2BC7 H2BC8 H3C1 H3C2 H3C3 H3C4 H3C6 H4C1 H4C11 H4C12 H4C2 H4C4 H4C5 H4C9 HMCES KIF2C KLHL6 LBR LIME1 MAN1A1 MIDEAS MLLT11 MRPL52 NINJ1 NUDT8 NUP210 P2RY8 PHF19 PLCXD2 PPOX PPP1R15A PPP1R16B PTOV1 PTP4A2 RAB35 RAPGEF1 RASSF6 RBM20 RFPL1 RUBCNL SLC25A19 SLC2A11 SLC35E2B SLC7A7 SQSTM1 ST14 ST6GAL1 ST6GALNAC4 TBX10 TENT4A TLR10 TLR6 TMCC2 TRIB3 TRPV3 TTC1 TUBA4A TUBA4B UBC UFC1 USP21 ZBP1 ZC3HAV1
Column: 41392_2023_1466_MOESM5_ESM.xlsx-TFs_target_genes-Top_100_targetGene_BACH2
Caption: significant overlap between age-related genes and COVID-19-regulated genes4–6 (Supplementary Fig. 9a, b and Data **S4**)  Supplementary Data S4

Genes (98): ADAP1 AKR1A1 ANKRD55 AOAH APOC2 APOC4 ARHGAP26 BCAR3 BCL2A1 BEST1 BLOC1S3 C10orf95 CCL3L3 CD55 CDKN1A CFB CLIP1 CNST CREG1 CRYBG1 CXCL8 CYB561A3 DCUN1D3 DDIT3 DENND5A DNAJC5 DUSP1 EDEM1 EPAS1 FBXO46 FCGR2A FCGR3A FOS FPR1 FPR2 FTH1 GPR68 GPX1 HIPK3 HNRNPH1 HSPA6 IFNGR2 IL1B IL6R ILF2 IRF2BP2 ITGB2 KIAA0319L KMT2E LAIR1 LYN LYRM1 MAML2 MBD6 MCEMP1 MCF2L2 MEFV MLKL MS4A7 MTO1 NAPSA NLRP3 NR1H2 NSUN4 PNKD PPARG PTTG1IP RAB11FIP1 RAB44 RILPL2 RNF114 RPL6 SESN2 SLC36A4 SLC7A7 SMAP2 SNAPIN SOD2 SPATC1 SRGN ST14 ST3GAL1 STX11 TGFBR2 TMEM138 TMEM9 TNF TNFAIP3 TNFRSF10B TOR1B TPD52L2 TPM4 TRAPPC6A TRIB1 TSPAN16 USP32 ZDHHC14 ZNF706
Column: 41392_2023_1466_MOESM5_ESM.xlsx-TFs_target_genes-Top_100_targetGene_CEBPB
Caption: significant overlap between age-related genes and COVID-19-regulated genes4–6 (Supplementary Fig. 9a, b and Data **S4**)  Supplementary Data S4

Genes (96): ABLIM1 ADAM9 ADRA1B AHNAK2 AMN1 ANXA2 ANXA3 AXL BCL10 BCL3 BCL9L BMAL2 CAPN2 CCDC12 CCL20 CD55 CDC42EP1 CDHR2 CLDN6 CLU CRYBG2 CSRNP1 CST6 DAW1 DDX47 DHRS3 ELF3 EPCAM ETS2 FAM107B FBXW8 FHL2 H4C8 HAVCR1 HCFC1R1 HES1 HIVEP2 HMGA1 ID1 IGF2BP2 IRF2BP2 ISG20 KIFC3 KLK6 KLK7 KRT8 LAMC2 LEKR1 LIPH MAFK MTUS1 MYEOV MYO15B MYOF NOS1AP PADI3 PARD6B PKIB PLD1 PLEC PLEKHG2 PLEKHG3 POLR1G POU2F2 PPARG PPP1R13L PPP1R15A PRKCE PSG5 PTPRH RAPGEF5 RBP2 RNF44 RPN2 S100A10 SERPINA3 SH3KBP1 SLC16A5 SLC22A3 SLC25A45 SLC35E2B SMAD3 SPOCK2 SYTL3 TFPI TGFBR2 THOC6 TM2D2 TM4SF4 TNFRSF12A TNFRSF1A TNIP1 UPP1 ZC3H12A ZFP36 ZNF395
Column: 41392_2023_1466_MOESM5_ESM.xlsx-TFs_target_genes-Top_100_targetGene_JUN
Caption: significant overlap between age-related genes and COVID-19-regulated genes4–6 (Supplementary Fig. 9a, b and Data **S4**)  Supplementary Data S4

Genes (479): AASS ABCC3 ACADS ACO2 ACOT7 ACTN4 ADGRB1 ADIPOR1 ADM AGAP3 AGPAT4 AGXT AK1 AK4 AKAP19 ALB ALDH6A1 ALDOB AMBP ANKH ANKRD9 AP2A1 AP2S1 APOA2 APOB APOBEC3C APOC2 APOC3 APOH AREG ARF1 ARF6 ARG2 ARHGAP8 ARHGDIA ARMCX3 ASGR1 ASPDH ATF3 ATP6V0C ATP6V1C2 AVPI1 AZGP1 BAG6 BCAM BHLHE40 BHMT2 BRD4 BTG3 C2 C5orf58 C9orf78 CALR CAPN2 CAPN5 CARD19 CARM1 CASC3 CCDC124 CCDC9 CCL18 CCL3 CCL3L3 CCL4 CCL4L2 CCL5 CCRL2 CD244 CD300E CD5L CD68 CD81 CD99 CDC34 CDC42EP1 CDHR1 CDHR5 CDK11B CDKN1A CDKN2A CDO1 CEBPB CETP CFB CHGB CHN2 CISD2 CITED2 CIZ1 CLEC2B CLK3 CLPB CLU COMT COPZ2 CPM CPS1 CRELD2 CRP CRYL1 CSRNP1 CTNNA1 CTSE CTSW CTTNBP2NL CUL4A CXCL1 CXCL12 CXCL8 CYB5A CYB5R3 CYCS CYFIP1 CYP2C8 CYP4F22 CYTIP DAZAP1 DDIT3 DDIT4 DDO DDX27 DHCR7 DISC1 DLGAP3 DOCK2 DOK2 DRAXIN DUSP1 DUSP10 DUSP15 EAF1 ECD ECHS1 ECM1 EGF EIF1 EIF3B EIF4A3 EIF4G1 EMD EMP3 ENDOD1 ENO1 EOMES EPB41L4A EPS8 ERRFI1 ESPN EVC2 EWSR1 FABP1 FAHD1 FAM20B FAM50A FCGR3A FGA FGB FGL1 FIGN FLNA FNDC4 FNIP2 FOLR2 FRMD4B FTSJ1 FZR1 G0S2 GADD45G GAS2L1 GATAD2B GCKR GDF15 GFUS GID4 GJB2 GLUL GPX4 GSPT1 GSS GSTP1 GTPBP1 GUK1 GZMA GZMH GZMK HAGH HAMP HBA2 HCAR2 HCAR3 HDLBP HEATR9 HEBP1 HES4 HGD HILPDA HIVEP3 HK1 HK2 HMGCS2 HNRNPA3 HNRNPD HNRNPF HNRNPL HNRNPM HSD17B14 HSP90AB1 HSP90B1 HSPA1A HSPA1B HSPA5 HSPA9 HSPB1 HSPE1 HSPH1 ICAM1 IFI27 IFNG IGF2BP2 IGFBP2 IL17C IL18BP IL4I1 INSR ITGA2B ITIH1 ITSN1 JAG2 JAZF1 JMJD6 JUN JUND KAT6A KCP KIF19 KIF26A KIR2DL3 KIR2DL4 KLC3 KLF11 KLF4 KLHDC8A KLRC2 KLRC3 KLRD1 KRT1 KRT4 KYNU L3MBTL4 LAG3 LAMP1 LDHD LGALS3 LGALS4 LIF LILRB1 LILRB4 LILRB5 LINGO2 LRP1 LYAR MAFB MAFF MAP4 MAP6 MAPK7 MBNL3 MCOLN1 MED15 METRNL MGLL MICAL2 MIER2 MIMS1 MITF MMP14 MNMIP1 MPIG6B MPP1 MRPL55 MT1E MT1G MT1X MT2A MUC21 MXI1 MYO19 MYO1G NAPB NCKIPSD NDRG1 NDUFAF3 NFIL3 NKG7 NLRP3 NNMT NPC2 NPRL3 NR1H3 NR1I3 NRP2 NRROS NUDC NUGGC NYNRIN OLFML2B OPTN OR51E1 OR51E2 OSM OTOA P2RX7 PA2G4 PANX1 PARP3 PCBP1 PCDHGB6 PCGF5 PCK1 PCK2 PCYT1B PDCD1LG2 PDE4A PDIA3 PDIA4 PDIA6 PEAR1 PF4 PF4V1 PGA5 PHACTR1 PHF8 PHOSPHO1 PIGA PIP4K2A PLAU PLAUR PLBD2 PLEK PLIN2 PLOD3 PLPP3 PLXNB2 PLXNB3 PLXND1 POMGNT2 PON2 PPDPF PPP1R15A PPP1R3G PRAP1 PRSS2 PRSS21 PTPRU RAB3A RAB3IL1 RAB9A RABGAP1L RALGDS RAP1GAP RAPH1 RARRES2 RASD1 RBM38 RBP4 RGS10 RHOB RHOC RIOK3 RNF187 RNH1 RPN2 RRAS RRBP1 RREB1 RTP5 S100A10 S100A14 SAA1 SAA2 SAFB SAMD14 SDC2 SDC4 SDS SEC14L1 SEC31A SELENOK SERPIND1 SERPING1 SEZ6L SF3A2 SGIP1 SH3TC1 SHARPIN SHB SHISA4 SHISA7 SIGLEC12 SLAMF7 SLAMF8 SLC15A3 SLC25A13 SLC25A25 SLC25A37 SLC25A39 SLC25A43 SLC2A14 SLC2A3 SLC2A8 SLC34A1 SLC38A5 SLC43A3 SLC6A8 SLC9A9 SMIM1 SNAPC2 SNCA SND1 SNX24 SPECC1 SPIRE1 SPTB SQSTM1 SRRM1 SRSF3 SRSF4 ST6GALNAC4 ST7 STAP2 STARD4 STARD8 STAU1 STEAP3 STK10 STYK1 SUMO4 SUSD1 SYTL3 TEAD3 TEC TFDP1 THEM5 TM9SF4 TMEM158 TMEM214 TMEM39A TMOD1 TMTC2 TNIP3 TNXB TPP1 TPRG1 TPSAB1 TPSB2 TRIB1 TRPM4 UBAP2L UBE2F UBE2V1 UBQLN3 UCP2 VCAM1 VCAN VEGFA VTI1B VTN VWCE WBP2 WDR45B WNK1 XCL1 XCL2 XPNPEP1 YBX1 YBX3 ZER1 ZFP36 ZNF777
Column: 41392_2023_1466_MOESM2_ESM.xlsx-Data_S1-1-GeneName
Caption: (age-pos), while 455 genes decreased in expression with age (age-neg) (Fig. 1b; Supplementary Data **S1**)  Supplementary Data S1

Genes (451): ABCA10 ABCC5 ABLIM1 ABO ACACB ACBD6 ACKR4 ADAM12 ADGRA3 ADGRV1 ADPRHL1 AEBP1 AFAP1L1 AGBL2 AHRR AJUBA AKAP3 AKTIP ALG6 ALPK3 AMN ANAPC7 ANGPT1 ANKRD34B ANOS1 AOC3 AP3M1 AP5M1 ARHGEF18 ARHGEF4 ARHGEF6 ARL10 ARMC9 ASIC1 ASTE1 ATG9B ATP6V1E2 AVIL B3GALT2 BACH2 BANK1 BBS1 BBS10 BCDIN3D BEND5 BLK BPNT1 BRF2 BRICD5 BTLA C15orf40 C15orf62 C17orf100 C1QTNF6 C2orf68 CA6 CAMK4 CAND2 CAPN12 CAPN13 CAPS CARMIL1 CBX1 CCDC106 CCDC121 CCDC184 CCDC30 CCDC62 CCR7 CCR9 CD248 CDH13 CDNF CELSR1 CEP162 CEP41 CEP63 CEP97 CFAP53 CFAP54 CHL1 CHMP7 CHURC1 CLEC17A CNIH2 CNKSR2 CNOT7 CNR2 COCH COL11A2 COL27A1 COL9A3 COQ3 CPEB1 CR2 CRIP3 CSTF3 CTRL CTSK CUBN CYB561A3 CYB561D1 CYP27B1 CYP2U1 CYSLTR1 DBNDD1 DCBLD2 DCHS1 DDR1 DERL3 DIXDC1 DNAH6 DNAL4 DPEP2 DPEP3 DSEL DSN1 DTX4 DUSP28 EDRF1 EEIG1 EFCAB5 EFHC1 EFNA4 ELL3 ELOVL4 ENDOV ENO3 ERP27 ESPNL FA2H FAM111B FAM171A1 FAM216A FAM219B FAM43A FAM81A FANCF FBXO15 FBXO40 FCGBP FITM2 FLT4 FNDC5 FOXJ1 FSD2 FXYD2 GAL3ST4 GAPT GDF9 GLI1 GNG7 GNMT GOLPH3L GPR157 GPR61 GPR83 GRAP GRPEL2 GSPT2 GTF3C4 HPCAL4 HRK HSD11B1L IFT38 IFT81 IL17RE IL23A IMPG2 ING4 IRS1 ITGA6 ITGB3BP JCHAIN JRK KCNG1 KCNH3 KCNMB4 KIAA1143 KLHL13 KLHL14 KRABD2 KRT23 KRTCAP3 LARGE2 LCLAT1 LCMT2 LCN8 LDLRAD4 LEF1 LEPROTL1 LHX4 LIAS LIMS2 LMO7 LMOD3 LRRC37A3 LRRN3 LRTOMT LTK LYSMD1 LZTFL1 MACC1 MAGEH1 MAP6D1 MATCAP2 MBD4 MCF2L MEST METTL18 METTL25 METTL4 MEX3A MGAT5 MMP11 MMP28 MOCS3 MORN1 MREG MSS51 MST1R MTA3 MTERF4 MTNAP1 MTRFR MYEF2 MYH7B MYO18A MZB1 NAE1 NAT14 NBEA NDUFAF6 NEK11 NEK5 NELL2 NKAPL NKD1 NKPD1 NMRK1 NOA1 NOG NPAS2 NRCAM NT5DC1 NT5E NXPE3 NXPH4 OBSCN OCM OGFOD2 OTUD7A OXNAD1 P2RX6 PAPLN PAQR8 PCYOX1 PDCD2 PDE9A PEX12 PHKA1 PIANP PIGB PIGP PIP4K2B PKIA PLCD4 PLCL1 PLEKHG4 PLPP6 PMEPA1 PODXL2 PPP2R3A PPWD1 PRAME PRCD PSD PSKH1 PTCD2 PTK7 PYGM PYGO2 QRICH2 RALA RBM20 RBM4B RCAN3 REG4 REPIN1 RFLNB RFTN2 RHPN1 RIC3 RIMS3 RNF170 ROBO1 RORC RPAP3 RPP14 RPS4Y1 RWDD2A SACK1H SALL2 SAP30L SAYSD1 SCYL3 SDR42E1 SETMAR SFRP5 SH3RF3 SKP2 SLC25A14 SLC25A34 SLC35B3 SLC35G1 SLC39A9 SLC4A10 SLC5A2 SLC6A16 SLC7A6 SLIT1 SMAD9 SMIM10L2A SOBP SOX12 SPAG8 SPATA31H1 SPEG SPIB SPRING1 SSBP2 SSPN STAP1 STEEP1 STMN3 SUSD3 TAF11 TAF4B TCEANC2 TCF7 TCFL5 TERT TEX22 THNSL1 TMEM129 TMEM169 TMEM184C TMEM204 TMEM216 TMEM220 TMEM243 TMEM38A TMIE TNFAIP8 TNFRSF17 TNK1 TNNT3 TRIM66 TRMT10C TRMT61B TSFM TSHR TSLIG2 TSPYL4 TSSK3 TTN TUBD1 UBR7 UCK1 UNC119B USHBP1 USP44 VAMP1 VSIG1 WSB2 XKRX YIPF5 ZBTB3 ZC3H10 ZCCHC12 ZCCHC3 ZFP3 ZFP62 ZFP82 ZFTA ZIK1 ZKSCAN5 ZNF101 ZNF134 ZNF135 ZNF140 ZNF154 ZNF174 ZNF20 ZNF211 ZNF229 ZNF239 ZNF256 ZNF268 ZNF285 ZNF302 ZNF329 ZNF382 ZNF391 ZNF416 ZNF418 ZNF425 ZNF439 ZNF44 ZNF440 ZNF442 ZNF470 ZNF471 ZNF491 ZNF497 ZNF506 ZNF512 ZNF518B ZNF544 ZNF546 ZNF551 ZNF557 ZNF561 ZNF572 ZNF577 ZNF597 ZNF606 ZNF607 ZNF613 ZNF662 ZNF665 ZNF667 ZNF671 ZNF709 ZNF737 ZNF740 ZNF75A ZNF763 ZNF780B ZNF782 ZNF814 ZNF823 ZNF835 ZNF84 ZNF860 ZNF888 ZSCAN16 ZSCAN18 ZSCAN26 ZSCAN30 ZSWIM1
Column: 41392_2023_1466_MOESM2_ESM.xlsx-Data_S1-2-GeneName
Caption: (age-pos), while 455 genes decreased in expression with age (age-neg) (Fig. 1b; Supplementary Data **S1**)  Supplementary Data S1

Genes (883): AASS ABCA10 ABCC3 ABCC5 ABLIM1 ABO ACACB ACADS ACBD6 ACKR4 ACO2 ACOT7 ACTN4 ADAM12 ADGRA3 ADGRB1 ADGRV1 ADIPOR1 ADM ADPRHL1 AEBP1 AFAP1L1 AGAP3 AGBL2 AGPAT4 AHRR AJUBA AK1 AK4 AKAP19 AKAP3 AKTIP ALDH6A1 ALG6 ALPK3 AMN ANAPC7 ANGPT1 ANKH ANKRD34B ANKRD9 ANOS1 AOC3 AP2A1 AP2S1 AP3M1 AP5M1 APOBEC3C APOC2 AREG ARF1 ARF6 ARG2 ARHGAP8 ARHGDIA ARHGEF18 ARHGEF4 ARHGEF6 ARL10 ARMC9 ARMCX3 ASGR1 ASIC1 ASPDH ASTE1 ATF3 ATG9B ATP6V0C ATP6V1C2 ATP6V1E2 AVIL AVPI1 B3GALT2 BACH2 BAG6 BANK1 BBS1 BBS10 BCAM BCDIN3D BEND5 BHLHE40 BLK BPNT1 BRD4 BRF2 BRICD5 BTG3 BTLA C15orf40 C15orf62 C17orf100 C1QTNF6 C2 C2orf68 C9orf78 CA6 CALR CAMK4 CAND2 CAPN12 CAPN2 CAPN5 CAPS CARD19 CARM1 CASC3 CBX1 CCDC106 CCDC121 CCDC124 CCDC184 CCDC30 CCDC62 CCDC9 CCL3 CCL3L3 CCL4 CCL4L2 CCL5 CCR7 CCR9 CCRL2 CD244 CD248 CD300E CD5L CD68 CD81 CD99 CDC34 CDC42EP1 CDH13 CDHR1 CDHR5 CDK11B CDKN1A CDKN2A CDNF CDO1 CEBPB CELSR1 CEP162 CEP41 CEP63 CEP97 CETP CFAP53 CFAP54 CFB CHGB CHL1 CHMP7 CHN2 CHURC1 CISD2 CITED2 CIZ1 CLEC17A CLEC2B CLK3 CLPB CLU CNIH2 CNKSR2 CNOT7 CNR2 COCH COL11A2 COL27A1 COL9A3 COMT COPZ2 COQ3 CPEB1 CPM CPS1 CR2 CRELD2 CRIP3 CRYL1 CSRNP1 CSTF3 CTNNA1 CTRL CTSK CTSW CTTNBP2NL CUBN CUL4A CXCL1 CXCL8 CYB561A3 CYB561D1 CYB5A CYB5R3 CYCS CYFIP1 CYP27B1 CYP2C8 CYP2U1 CYP4F22 CYSLTR1 CYTIP DAZAP1 DBNDD1 DCBLD2 DCHS1 DDIT3 DDIT4 DDO DDR1 DDX27 DERL3 DHCR7 DISC1 DIXDC1 DLGAP3 DNAH6 DNAL4 DOCK2 DOK2 DPEP2 DPEP3 DRAXIN DSEL DSN1 DTX4 DUSP1 DUSP10 DUSP15 DUSP28 EAF1 ECD ECHS1 ECM1 EDRF1 EEIG1 EFCAB5 EFHC1 EFNA4 EGF EIF1 EIF3B EIF4A3 EIF4G1 ELL3 ELOVL4 EMD EMP3 ENDOD1 ENDOV ENO1 ENO3 EOMES EPB41L4A EPS8 ERP27 ERRFI1 ESPN ESPNL EVC2 EWSR1 FA2H FAHD1 FAM111B FAM171A1 FAM20B FAM216A FAM219B FAM43A FAM50A FAM81A FANCF FBXO15 FBXO40 FCGBP FCGR3A FGL1 FITM2 FLNA FLT4 FNDC4 FNIP2 FOLR2 FOXJ1 FRMD4B FTSJ1 FXYD2 FZR1 G0S2 GADD45G GAL3ST4 GAPT GAS2L1 GATAD2B GDF15 GDF9 GFUS GID4 GJB2 GLI1 GLUL GNG7 GNMT GOLPH3L GPR157 GPR61 GPR83 GPX4 GRAP GRPEL2 GSPT1 GSPT2 GSS GSTP1 GTF3C4 GTPBP1 GUK1 GZMA GZMH GZMK HAGH HAMP HBA2 HCAR2 HCAR3 HDLBP HEATR9 HEBP1 HES4 HGD HILPDA HIVEP3 HK1 HK2 HNRNPA3 HNRNPD HNRNPF HNRNPL HNRNPM HPCAL4 HRK HSD11B1L HSD17B14 HSP90AB1 HSP90B1 HSPA1A HSPA1B HSPA5 HSPA9 HSPB1 HSPE1 HSPH1 ICAM1 IFI27 IFNG IFT38 IFT81 IGF2BP2 IGFBP2 IL17C IL17RE IL18BP IL23A IL4I1 IMPG2 ING4 INSR IRS1 ITGA2B ITGA6 ITGB3BP ITIH1 ITSN1 JAG2 JAZF1 JCHAIN JMJD6 JRK JUN JUND KAT6A KCNG1 KCNH3 KCNMB4 KCP KIAA1143 KIF19 KIF26A KIR2DL3 KIR2DL4 KLC3 KLF11 KLF4 KLHDC8A KLHL13 KLHL14 KLRC2 KLRC3 KLRD1 KRABD2 KRT1 KRT23 KRTCAP3 KYNU L3MBTL4 LAG3 LAMP1 LCLAT1 LCMT2 LCN8 LDHD LDLRAD4 LEF1 LEPROTL1 LGALS3 LGALS4 LHX4 LIAS LIF LILRB1 LILRB4 LILRB5 LIMS2 LINGO2 LMO7 LMOD3 LRP1 LRRC37A3 LRRN3 LRTOMT LTK LYAR LYSMD1 LZTFL1 MACC1 MAFB MAFF MAGEH1 MAP4 MAP6D1 MAPK7 MATCAP2 MBD4 MBNL3 MCF2L MCOLN1 MED15 MEST METRNL METTL18 METTL25 METTL4 MEX3A MGAT5 MGLL MICAL2 MIER2 MIMS1 MITF MMP11 MMP14 MMP28 MNMIP1 MOCS3 MORN1 MPP1 MREG MRPL55 MSS51 MST1R MT1E MT1G MT1X MT2A MTA3 MTERF4 MTNAP1 MTRFR MXI1 MYEF2 MYH7B MYO18A MYO19 MYO1G MZB1 NAE1 NAPB NAT14 NBEA NCKIPSD NDRG1 NDUFAF3 NDUFAF6 NEK11 NEK5 NELL2 NFIL3 NKAPL NKD1 NKG7 NKPD1 NLRP3 NMRK1 NNMT NOA1 NOG NPAS2 NPC2 NPRL3 NR1H3 NRCAM NRP2 NRROS NT5DC1 NT5E NUDC NUGGC NXPE3 NXPH4 NYNRIN OBSCN OCM OGFOD2 OLFML2B OPTN OSM OTOA OTUD7A OXNAD1 P2RX6 P2RX7 PA2G4 PANX1 PAPLN PAQR8 PARP3 PCBP1 PCDHGB6 PCGF5 PCK2 PCYOX1 PCYT1B PDCD1LG2 PDCD2 PDE4A PDE9A PDIA3 PDIA4 PDIA6 PEAR1 PEX12 PF4 PF4V1 PGA5 PHACTR1 PHF8 PHKA1 PHOSPHO1 PIANP PIGA PIGB PIGP PIP4K2A PIP4K2B PKIA PLAU PLAUR PLBD2 PLCD4 PLCL1 PLEK PLEKHG4 PLIN2 PLOD3 PLPP3 PLPP6 PLXNB2 PLXND1 PMEPA1 PODXL2 POMGNT2 PON2 PPDPF PPP1R15A PPP1R3G PPP2R3A PPWD1 PRAME PRCD PRSS21 PSD PSKH1 PTCD2 PTK7 PTPRU PYGM PYGO2 QRICH2 RAB3A RAB3IL1 RAB9A RABGAP1L RALA RALGDS RAP1GAP RAPH1 RASD1 RBM20 RBM38 RBM4B RBP4 RCAN3 REG4 REPIN1 RGS10 RHOB RHOC RHPN1 RIC3 RIMS3 RIOK3 RNF170 RNF187 RNH1 ROBO1 RORC RPAP3 RPN2 RPP14 RRAS RRBP1 RREB1 RTP5 RWDD2A S100A10 SAA1 SAA2 SACK1H SAFB SALL2 SAMD14 SAP30L SAYSD1 SCYL3 SDC2 SDC4 SDR42E1 SDS SEC14L1 SEC31A SERPING1 SETMAR SEZ6L SF3A2 SFRP5 SGIP1 SH3RF3 SH3TC1 SHARPIN SHB SHISA4 SIGLEC12 SKP2 SLAMF7 SLAMF8 SLC15A3 SLC25A13 SLC25A14 SLC25A25 SLC25A34 SLC25A37 SLC25A39 SLC25A43 SLC2A14 SLC2A3 SLC2A8 SLC34A1 SLC35B3 SLC35G1 SLC38A5 SLC39A9 SLC43A3 SLC4A10 SLC5A2 SLC6A16 SLC6A8 SLC7A6 SLC9A9 SLIT1 SMAD9 SMIM1 SMIM10L2A SNAPC2 SNCA SND1 SNX24 SOBP SOX12 SPAG8 SPATA31H1 SPECC1 SPEG SPIB SPIRE1 SPRING1 SPTB SQSTM1 SRRM1 SRSF3 SRSF4 SSBP2 SSPN ST6GALNAC4 ST7 STAP1 STAP2 STARD4 STARD8 STAU1 STEAP3 STEEP1 STK10 STMN3 STYK1 SUMO4 SUSD1 SUSD3 SYTL3 TAF11 TAF4B TCEANC2 TCF7 TCFL5 TEAD3 TEC TERT TEX22 TFDP1 THEM5 THNSL1 TM9SF4 TMEM129 TMEM158 TMEM169 TMEM184C TMEM204 TMEM214 TMEM216 TMEM220 TMEM243 TMEM38A TMEM39A TMIE TMOD1 TMTC2 TNFAIP8 TNFRSF17 TNIP3 TNK1 TNNT3 TNXB TPP1 TPRG1 TPSAB1 TRIB1 TRIM66 TRMT10C TRMT61B TRPM4 TSFM TSHR TSLIG2 TSPYL4 TSSK3 TTN TUBD1 UBAP2L UBE2F UBE2V1 UBR7 UCK1 UCP2 UNC119B USHBP1 USP44 VAMP1 VCAM1 VCAN VEGFA VSIG1 VTI1B VTN VWCE WBP2 WDR45B WNK1 WSB2 XCL1 XCL2 XKRX XPNPEP1 YBX1 YBX3 YIPF5 ZBTB3 ZC3H10 ZCCHC12 ZCCHC3 ZER1 ZFP3 ZFP36 ZFP62 ZFP82 ZFTA ZIK1 ZKSCAN5 ZNF101 ZNF134 ZNF135 ZNF140 ZNF154 ZNF174 ZNF20 ZNF211 ZNF229 ZNF239 ZNF256 ZNF268 ZNF285 ZNF302 ZNF329 ZNF382 ZNF391 ZNF416 ZNF418 ZNF425 ZNF439 ZNF44 ZNF440 ZNF442 ZNF470 ZNF471 ZNF491 ZNF497 ZNF506 ZNF512 ZNF518B ZNF544 ZNF546 ZNF551 ZNF557 ZNF561 ZNF572 ZNF577 ZNF597 ZNF606 ZNF607 ZNF613 ZNF662 ZNF665 ZNF667 ZNF671 ZNF709 ZNF737 ZNF740 ZNF75A ZNF763 ZNF777 ZNF780B ZNF782 ZNF814 ZNF823 ZNF835 ZNF84 ZNF860 ZNF888 ZSCAN16 ZSCAN18 ZSCAN26 ZSCAN30 ZSWIM1
Column: 41392_2023_1466_MOESM2_ESM.xlsx-Data_S1-7-GeneName
Caption: (age-pos), while 455 genes decreased in expression with age (age-neg) (Fig. 1b; Supplementary Data **S1**)  Supplementary Data S1

Genes (885): AASS ABCA10 ABCC3 ABCC5 ABLIM1 ABO ACACB ACADS ACBD6 ACKR4 ACO2 ACOT7 ACTN4 ADAM12 ADGRA3 ADGRB1 ADGRV1 ADIPOR1 ADM ADPRHL1 AEBP1 AFAP1L1 AGAP3 AGBL2 AGPAT4 AHRR AJUBA AK1 AK4 AKAP19 AKAP3 AKTIP ALDH6A1 ALDOB ALG6 ALPK3 AMN ANAPC7 ANGPT1 ANKH ANKRD34B ANKRD9 AOC3 AP2A1 AP2S1 AP3M1 AP5M1 APOBEC3C AREG ARF1 ARF6 ARG2 ARHGAP8 ARHGDIA ARHGEF18 ARHGEF4 ARHGEF6 ARL10 ARMC9 ARMCX3 ASGR1 ASIC1 ASPDH ASTE1 ATF3 ATG9B ATP6V0C ATP6V1C2 ATP6V1E2 AVIL AVPI1 B3GALT2 BACH2 BAG6 BANK1 BBS1 BBS10 BCAM BCDIN3D BEND5 BHLHE40 BHMT2 BLK BPNT1 BRD4 BRF2 BRICD5 BTG3 BTLA C15orf40 C15orf62 C17orf100 C1QTNF6 C2 C2orf68 C9orf78 CA6 CALR CAMK4 CAND2 CAPN12 CAPN2 CAPN5 CAPS CARD19 CARM1 CASC3 CBX1 CCDC106 CCDC121 CCDC124 CCDC184 CCDC30 CCDC62 CCDC9 CCL3 CCL3L3 CCL4 CCL4L2 CCL5 CCR7 CCR9 CCRL2 CD244 CD248 CD300E CD68 CD81 CD99 CDC34 CDC42EP1 CDH13 CDHR1 CDHR5 CDK11B CDKN1A CDKN2A CDNF CDO1 CEBPB CELSR1 CEP162 CEP41 CEP63 CEP97 CETP CFAP53 CFAP54 CFB CHGB CHL1 CHMP7 CHN2 CHURC1 CISD2 CITED2 CIZ1 CLEC17A CLEC2B CLK3 CLPB CLU CNIH2 CNKSR2 CNOT7 CNR2 COCH COL11A2 COL27A1 COL9A3 COMT COPZ2 COQ3 CPEB1 CPM CPS1 CR2 CRELD2 CRIP3 CRYL1 CSRNP1 CSTF3 CTNNA1 CTRL CTSK CTSW CTTNBP2NL CUBN CUL4A CXCL1 CXCL12 CXCL8 CYB561A3 CYB561D1 CYB5A CYB5R3 CYCS CYFIP1 CYP27B1 CYP2C8 CYP2U1 CYP4F22 CYSLTR1 CYTIP DAZAP1 DBNDD1 DCBLD2 DCHS1 DDIT3 DDIT4 DDO DDR1 DDX27 DERL3 DHCR7 DISC1 DIXDC1 DLGAP3 DNAH6 DNAL4 DOCK2 DOK2 DPEP2 DPEP3 DRAXIN DSEL DSN1 DTX4 DUSP1 DUSP10 DUSP15 DUSP28 EAF1 ECD ECHS1 ECM1 EDRF1 EEIG1 EFCAB5 EFHC1 EFNA4 EGF EIF1 EIF3B EIF4A3 EIF4G1 ELL3 ELOVL4 EMD EMP3 ENDOD1 ENDOV ENO1 ENO3 EOMES EPB41L4A EPS8 ERP27 ERRFI1 ESPN ESPNL EVC2 EWSR1 FA2H FAHD1 FAM111B FAM171A1 FAM20B FAM216A FAM219B FAM43A FAM50A FAM81A FANCF FBXO15 FBXO40 FCGBP FCGR3A FITM2 FLNA FLT4 FNDC4 FNDC5 FNIP2 FOLR2 FOXJ1 FRMD4B FSD2 FTSJ1 FXYD2 FZR1 G0S2 GADD45G GAL3ST4 GAPT GAS2L1 GATAD2B GDF9 GFUS GID4 GJB2 GLI1 GLUL GNG7 GNMT GOLPH3L GPR157 GPR61 GPR83 GPX4 GRAP GRPEL2 GSPT1 GSPT2 GSS GSTP1 GTF3C4 GTPBP1 GUK1 GZMA GZMH GZMK HAGH HAMP HBA2 HCAR2 HCAR3 HDLBP HEATR9 HEBP1 HES4 HGD HILPDA HIVEP3 HK1 HK2 HNRNPA3 HNRNPD HNRNPF HNRNPL HNRNPM HPCAL4 HRK HSD11B1L HSD17B14 HSP90AB1 HSP90B1 HSPA1A HSPA1B HSPA5 HSPA9 HSPB1 HSPE1 HSPH1 ICAM1 IFI27 IFNG IFT38 IFT81 IGF2BP2 IGFBP2 IL17C IL17RE IL18BP IL23A IL4I1 IMPG2 ING4 INSR IRS1 ITGA2B ITGA6 ITGB3BP ITIH1 ITSN1 JAG2 JAZF1 JCHAIN JMJD6 JRK JUN JUND KAT6A KCNG1 KCNH3 KCNMB4 KCP KIAA1143 KIF19 KIF26A KIR2DL3 KIR2DL4 KLC3 KLF11 KLF4 KLHDC8A KLHL13 KLHL14 KLRC2 KLRC3 KLRD1 KRABD2 KRT1 KRT23 KRT4 KRTCAP3 KYNU L3MBTL4 LAG3 LAMP1 LCLAT1 LCMT2 LCN8 LDHD LDLRAD4 LEF1 LEPROTL1 LGALS3 LGALS4 LHX4 LIAS LIF LILRB1 LILRB4 LILRB5 LIMS2 LINGO2 LMO7 LMOD3 LRP1 LRRC37A3 LRRN3 LRTOMT LTK LYAR LYSMD1 LZTFL1 MACC1 MAFB MAFF MAGEH1 MAP4 MAP6D1 MAPK7 MATCAP2 MBD4 MBNL3 MCF2L MCOLN1 MED15 MEST METRNL METTL18 METTL25 METTL4 MEX3A MGAT5 MGLL MICAL2 MIER2 MIMS1 MITF MMP11 MMP14 MMP28 MNMIP1 MOCS3 MORN1 MPP1 MREG MRPL55 MSS51 MST1R MT1E MT1G MT1X MT2A MTA3 MTERF4 MTNAP1 MTRFR MXI1 MYEF2 MYH7B MYO18A MYO19 MYO1G MZB1 NAE1 NAPB NAT14 NBEA NCKIPSD NDRG1 NDUFAF3 NDUFAF6 NEK11 NEK5 NELL2 NFIL3 NKAPL NKD1 NKG7 NKPD1 NLRP3 NMRK1 NNMT NOA1 NOG NPAS2 NPC2 NPRL3 NR1H3 NR1I3 NRCAM NRP2 NRROS NT5DC1 NT5E NUDC NUGGC NXPE3 NXPH4 NYNRIN OBSCN OCM OGFOD2 OLFML2B OPTN OSM OTOA OTUD7A OXNAD1 P2RX6 P2RX7 PA2G4 PANX1 PAPLN PAQR8 PARP3 PCBP1 PCDHGB6 PCGF5 PCK2 PCYOX1 PCYT1B PDCD1LG2 PDCD2 PDE4A PDE9A PDIA3 PDIA4 PDIA6 PEAR1 PEX12 PF4 PF4V1 PGA5 PHACTR1 PHF8 PHKA1 PHOSPHO1 PIANP PIGA PIGB PIGP PIP4K2A PIP4K2B PKIA PLAU PLAUR PLBD2 PLCL1 PLEK PLEKHG4 PLIN2 PLOD3 PLPP3 PLPP6 PLXNB2 PLXND1 PMEPA1 PODXL2 POMGNT2 PON2 PPDPF PPP1R15A PPP1R3G PPP2R3A PPWD1 PRAP1 PRCD PRSS2 PRSS21 PSD PSKH1 PTCD2 PTK7 PTPRU PYGM PYGO2 QRICH2 RAB3A RAB3IL1 RAB9A RABGAP1L RALA RALGDS RAP1GAP RAPH1 RARRES2 RASD1 RBM20 RBM38 RBM4B RBP4 RCAN3 REG4 REPIN1 RFTN2 RGS10 RHOB RHOC RHPN1 RIC3 RIMS3 RIOK3 RNF170 RNF187 RNH1 ROBO1 RORC RPAP3 RPN2 RPP14 RPS4Y1 RRAS RRBP1 RREB1 RTP5 RWDD2A S100A10 SAA1 SACK1H SAFB SALL2 SAMD14 SAP30L SAYSD1 SCYL3 SDC2 SDC4 SDR42E1 SDS SEC14L1 SEC31A SERPIND1 SERPING1 SETMAR SEZ6L SF3A2 SFRP5 SGIP1 SH3RF3 SH3TC1 SHARPIN SHB SHISA4 SIGLEC12 SKP2 SLAMF7 SLAMF8 SLC15A3 SLC25A13 SLC25A14 SLC25A25 SLC25A34 SLC25A37 SLC25A39 SLC25A43 SLC2A14 SLC2A3 SLC2A8 SLC35B3 SLC35G1 SLC38A5 SLC39A9 SLC43A3 SLC4A10 SLC5A2 SLC6A16 SLC6A8 SLC7A6 SLC9A9 SLIT1 SMIM1 SMIM10L2A SNAPC2 SNCA SND1 SNX24 SOBP SOX12 SPAG8 SPECC1 SPEG SPIB SPIRE1 SPRING1 SPTB SQSTM1 SRRM1 SRSF3 SRSF4 SSBP2 SSPN ST6GALNAC4 ST7 STAP1 STAP2 STARD4 STARD8 STAU1 STEAP3 STEEP1 STK10 STMN3 STYK1 SUMO4 SUSD1 SUSD3 SYTL3 TAF11 TAF4B TCEANC2 TCF7 TCFL5 TEAD3 TEC TERT TEX22 TFDP1 THEM5 THNSL1 TM9SF4 TMEM129 TMEM158 TMEM169 TMEM184C TMEM204 TMEM214 TMEM216 TMEM220 TMEM243 TMEM38A TMEM39A TMIE TMOD1 TMTC2 TNFAIP8 TNFRSF17 TNIP3 TNK1 TNNT3 TNXB TPP1 TPRG1 TPSAB1 TPSB2 TRIB1 TRIM66 TRMT10C TRMT61B TRPM4 TSFM TSHR TSLIG2 TSPYL4 TSSK3 TTN TUBD1 UBAP2L UBE2F UBE2V1 UBR7 UCK1 UCP2 UNC119B USHBP1 USP44 VAMP1 VCAM1 VCAN VEGFA VSIG1 VTI1B VWCE WBP2 WDR45B WNK1 WSB2 XCL1 XCL2 XKRX XPNPEP1 YBX1 YBX3 YIPF5 ZBTB3 ZC3H10 ZCCHC12 ZCCHC3 ZER1 ZFP3 ZFP36 ZFP62 ZFP82 ZFTA ZIK1 ZKSCAN5 ZNF101 ZNF134 ZNF135 ZNF140 ZNF154 ZNF174 ZNF20 ZNF211 ZNF229 ZNF239 ZNF256 ZNF268 ZNF285 ZNF302 ZNF329 ZNF382 ZNF391 ZNF416 ZNF418 ZNF425 ZNF439 ZNF44 ZNF440 ZNF442 ZNF470 ZNF471 ZNF491 ZNF497 ZNF506 ZNF512 ZNF518B ZNF544 ZNF546 ZNF551 ZNF557 ZNF561 ZNF572 ZNF577 ZNF597 ZNF606 ZNF607 ZNF613 ZNF662 ZNF665 ZNF667 ZNF671 ZNF709 ZNF737 ZNF740 ZNF75A ZNF763 ZNF777 ZNF780B ZNF782 ZNF814 ZNF823 ZNF835 ZNF84 ZNF860 ZNF888 ZSCAN16 ZSCAN18 ZSCAN26 ZSCAN30 ZSWIM1
Column: 41392_2023_1466_MOESM2_ESM.xlsx-Data_S1-8-GeneName
Caption: (age-pos), while 455 genes decreased in expression with age (age-neg) (Fig. 1b; Supplementary Data **S1**)  Supplementary Data S1

Genes (451): AASS ABCC3 ACADS ACO2 ACOT7 ACTN4 ADGRB1 ADIPOR1 ADM AGAP3 AGPAT4 AGXT AK1 AK4 AKAP19 ALDH6A1 ANKH ANKRD9 AP2A1 AP2S1 APOA2 APOB APOBEC3C APOC2 APOH AREG ARF1 ARF6 ARG2 ARHGAP8 ARHGDIA ARMCX3 ASGR1 ASPDH ATF3 ATP6V0C ATP6V1C2 AVPI1 AZGP1 BAG6 BCAM BHLHE40 BHMT2 BRD4 BTG3 C2 C5orf58 C9orf78 CALR CAPN2 CAPN5 CARD19 CARM1 CASC3 CCDC124 CCDC9 CCL3 CCL4 CCL4L2 CCL5 CCRL2 CD244 CD300E CD5L CD68 CD81 CD99 CDC34 CDC42EP1 CDHR1 CDHR5 CDK11B CDKN1A CDKN2A CDO1 CEBPB CETP CFB CHGB CHN2 CISD2 CITED2 CIZ1 CLEC2B CLK3 CLPB CLU COMT COPZ2 CPM CPS1 CRELD2 CRYL1 CSRNP1 CTNNA1 CTSW CTTNBP2NL CUL4A CXCL1 CXCL8 CYB5A CYB5R3 CYCS CYFIP1 CYP4F22 CYTIP DAZAP1 DDIT3 DDIT4 DDO DDX27 DHCR7 DISC1 DLGAP3 DOCK2 DOK2 DRAXIN DUSP1 DUSP10 EAF1 ECD ECHS1 ECM1 EGF EIF1 EIF3B EIF4A3 EIF4G1 EMD EMP3 ENDOD1 ENO1 EOMES EPB41L4A EPS8 ERRFI1 ESPN EVC2 EWSR1 FAHD1 FAM20B FAM50A FCGR3A FIGN FLNA FNIP2 FOLR2 FRMD4B FTSJ1 FZR1 G0S2 GADD45G GAS2L1 GATAD2B GCKR GDF15 GFUS GID4 GLUL GPX4 GSPT1 GSS GSTP1 GTPBP1 GUK1 GZMA GZMH GZMK HAGH HAMP HBA2 HCAR2 HCAR3 HDLBP HEATR9 HEBP1 HES4 HGD HILPDA HIVEP3 HK1 HK2 HNRNPA3 HNRNPD HNRNPF HNRNPL HNRNPM HSD17B14 HSP90AB1 HSP90B1 HSPA1A HSPA1B HSPA5 HSPA9 HSPB1 HSPE1 HSPH1 ICAM1 IFI27 IFNG IGF2BP2 IGFBP2 IL17C IL18BP IL4I1 INSR ITGA2B ITIH1 ITSN1 JAG2 JAZF1 JMJD6 JUN JUND KAT6A KCP KIF19 KIR2DL3 KIR2DL4 KLC3 KLF11 KLF4 KLRC2 KLRC3 KLRD1 KRT1 KRT4 KYNU L3MBTL4 LAG3 LAMP1 LDHD LGALS3 LGALS4 LIF LILRB1 LILRB4 LILRB5 LINGO2 LRP1 LYAR MAFB MAFF MAP4 MAPK7 MBNL3 MCOLN1 MED15 METRNL MGLL MICAL2 MIER2 MIMS1 MITF MMP14 MNMIP1 MPIG6B MPP1 MRPL55 MT1E MT1G MT1X MT2A MUC21 MXI1 MYO19 MYO1G NAPB NCKIPSD NDRG1 NDUFAF3 NFIL3 NKG7 NLRP3 NNMT NPC2 NPRL3 NR1H3 NR1I3 NRP2 NRROS NUDC NUGGC NYNRIN OLFML2B OPTN OR51E2 OSM OTOA P2RX7 PA2G4 PANX1 PARP3 PCBP1 PCDHGB6 PCGF5 PCK1 PCK2 PCYT1B PDCD1LG2 PDE4A PDIA3 PDIA4 PDIA6 PEAR1 PF4 PF4V1 PGA5 PHACTR1 PHF8 PHOSPHO1 PIGA PIP4K2A PLAU PLAUR PLBD2 PLEK PLIN2 PLOD3 PLPP3 PLXNB2 PLXNB3 PLXND1 POMGNT2 PON2 PPDPF PPP1R15A PPP1R3G PRAP1 PRSS21 PTPRU RAB3A RAB3IL1 RAB9A RABGAP1L RALGDS RAPH1 RARRES2 RASD1 RBM38 RBP4 RGS10 RHOB RHOC RIOK3 RNF187 RNH1 RPN2 RRAS RRBP1 RREB1 RTP5 S100A10 S100A14 SAA1 SAA2 SAFB SAMD14 SDC2 SDC4 SDS SEC14L1 SEC31A SELENOK SERPIND1 SERPING1 SEZ6L SF3A2 SGIP1 SH3TC1 SHARPIN SHB SHISA4 SIGLEC12 SLAMF7 SLAMF8 SLC15A3 SLC25A13 SLC25A25 SLC25A37 SLC25A39 SLC25A43 SLC2A14 SLC2A3 SLC2A8 SLC38A5 SLC43A3 SLC6A8 SLC9A9 SMIM1 SNAPC2 SNCA SND1 SNX24 SPECC1 SPIRE1 SPTB SQSTM1 SRRM1 SRSF3 SRSF4 ST6GALNAC4 ST7 STAP2 STARD4 STARD8 STAU1 STEAP3 STK10 STYK1 SUMO4 SUSD1 SYTL3 TEAD3 TEC TFDP1 THEM5 TM9SF4 TMEM158 TMEM214 TMEM39A TMOD1 TMTC2 TNIP3 TNXB TPP1 TPRG1 TPSB2 TRIB1 TRPM4 UBAP2L UBE2F UBE2V1 UCP2 VCAM1 VCAN VEGFA VTI1B VTN VWCE WBP2 WDR45B WNK1 XCL1 XCL2 XPNPEP1 YBX1 YBX3 ZER1 ZFP36 ZNF777
Column: 41392_2023_1466_MOESM4_ESM.xlsx-age-pos_controls-geneName; 41392_2023_1466_MOESM4_ESM.xlsx-age-pos_mild-moderate-geneName; 41392_2023_1466_MOESM4_ESM.xlsx-age-pos_severe-geneName
Caption: of age-pos genes that were highly expressed across cell-types (Supplementary Fig. 5a and Data **S3**)  Supplementary Data S3

Genes (446): ABCA10 ABCC5 ABLIM1 ABO ACACB ACBD6 ACKR4 ADAM12 ADGRA3 ADGRV1 ADPRHL1 AEBP1 AFAP1L1 AGBL2 AHRR AJUBA AKAP3 AKTIP ALG6 ALPK3 AMN ANAPC7 ANGPT1 ANKRD34B ANOS1 AOC3 AP3M1 AP5M1 ARHGEF18 ARHGEF4 ARHGEF6 ARL10 ARMC9 ASIC1 ASTE1 ATG9B ATP6V1E2 AVIL B3GALT2 BACH2 BANK1 BBS1 BBS10 BCDIN3D BEND5 BLK BPNT1 BRF2 BRICD5 BTLA C15orf40 C15orf62 C17orf100 C1QTNF6 C2orf68 CA6 CAMK4 CAND2 CAPN12 CAPS CARMIL1 CBX1 CCDC106 CCDC121 CCDC184 CCDC30 CCDC62 CCR7 CCR9 CD248 CDH13 CDNF CELSR1 CEP162 CEP41 CEP63 CEP97 CFAP53 CFAP54 CHL1 CHMP7 CHURC1 CLEC17A CNIH2 CNKSR2 CNOT7 CNR2 COCH COL11A2 COL27A1 COL9A3 COQ3 CPEB1 CR2 CRIP3 CSTF3 CTRL CTSK CUBN CYB561A3 CYB561D1 CYP27B1 CYP2U1 CYSLTR1 DBNDD1 DCBLD2 DCHS1 DDR1 DERL3 DIXDC1 DNAH6 DNAL4 DPEP2 DPEP3 DSEL DSN1 DTX4 DUSP28 EDRF1 EEIG1 EFCAB5 EFHC1 EFNA4 ELL3 ELOVL4 ENDOV ENO3 ERP27 ESPNL FA2H FAM111B FAM171A1 FAM216A FAM219B FAM43A FAM81A FANCF FBXO15 FBXO40 FCGBP FITM2 FLT4 FOXJ1 FSD2 FXYD2 GAL3ST4 GAPT GDF9 GLI1 GNG7 GNMT GOLPH3L GPR157 GPR61 GPR83 GRAP GRPEL2 GSPT2 GTF3C4 HPCAL4 HRK HSD11B1L IFT38 IFT81 IL17RE IL23A IMPG2 ING4 IRS1 ITGA6 ITGB3BP JCHAIN JRK KCNG1 KCNH3 KCNMB4 KIAA1143 KLHL13 KLHL14 KRABD2 KRT23 KRTCAP3 LARGE2 LCLAT1 LCMT2 LCN8 LDLRAD4 LEF1 LEPROTL1 LHX4 LIAS LIMS2 LMO7 LMOD3 LRRC37A3 LRRN3 LRTOMT LTK LYSMD1 LZTFL1 MACC1 MAGEH1 MAP6D1 MATCAP2 MBD4 MCF2L MEST METTL18 METTL25 METTL4 MEX3A MGAT5 MMP11 MMP28 MOCS3 MORN1 MREG MSS51 MTA3 MTERF4 MTNAP1 MTRFR MYEF2 MYH7B MYO18A MZB1 NAE1 NAT14 NBEA NDUFAF6 NEK11 NEK5 NELL2 NKAPL NKD1 NKPD1 NMRK1 NOA1 NOG NPAS2 NRCAM NT5DC1 NT5E NXPE3 NXPH4 OBSCN OCM OGFOD2 OTUD7A OXNAD1 P2RX6 PAPLN PAQR8 PCYOX1 PDCD2 PDE9A PEX12 PHKA1 PIANP PIGB PIGP PIP4K2B PKIA PLCD4 PLCL1 PLEKHG4 PLPP6 PMEPA1 PODXL2 PPP2R3A PPWD1 PRCD PSD PSKH1 PTCD2 PTK7 PYGM PYGO2 QRICH2 RALA RBM20 RBM4B RCAN3 REG4 REPIN1 RFLNB RFTN2 RHPN1 RIC3 RIMS3 RNF170 ROBO1 RORC RPAP3 RPP14 RPS4Y1 RWDD2A SACK1H SALL2 SAP30L SAYSD1 SCYL3 SDR42E1 SETMAR SFRP5 SH3RF3 SKP2 SLC25A14 SLC25A34 SLC35B3 SLC35G1 SLC39A9 SLC4A10 SLC5A2 SLC6A16 SLC7A6 SLIT1 SMAD9 SMIM10L2A SOBP SOX12 SPAG8 SPATA31H1 SPEG SPIB SPRING1 SSBP2 SSPN STAP1 STEEP1 STMN3 SUSD3 TAF11 TAF4B TCEANC2 TCF7 TCFL5 TERT TEX22 THNSL1 TMEM129 TMEM169 TMEM184C TMEM204 TMEM216 TMEM220 TMEM243 TMEM38A TMIE TNFAIP8 TNFRSF17 TNK1 TNNT3 TRIM66 TRMT10C TRMT61B TSFM TSHR TSLIG2 TSPYL4 TSSK3 TTN TUBD1 UBR7 UCK1 UNC119B USHBP1 USP44 VAMP1 VSIG1 WSB2 XKRX YIPF5 ZBTB3 ZC3H10 ZCCHC3 ZFP3 ZFP62 ZFP82 ZFTA ZIK1 ZKSCAN5 ZNF101 ZNF134 ZNF135 ZNF140 ZNF154 ZNF174 ZNF20 ZNF211 ZNF229 ZNF239 ZNF256 ZNF268 ZNF285 ZNF302 ZNF329 ZNF382 ZNF391 ZNF416 ZNF418 ZNF425 ZNF439 ZNF44 ZNF440 ZNF442 ZNF470 ZNF471 ZNF491 ZNF497 ZNF506 ZNF512 ZNF518B ZNF544 ZNF546 ZNF551 ZNF557 ZNF561 ZNF572 ZNF577 ZNF597 ZNF606 ZNF607 ZNF613 ZNF662 ZNF665 ZNF667 ZNF671 ZNF709 ZNF737 ZNF740 ZNF75A ZNF763 ZNF780B ZNF782 ZNF814 ZNF823 ZNF835 ZNF84 ZNF860 ZNF888 ZSCAN16 ZSCAN18 ZSCAN26 ZSCAN30 ZSWIM1
Column: 41392_2023_1466_MOESM4_ESM.xlsx-age-neg_controls-geneName; 41392_2023_1466_MOESM4_ESM.xlsx-age-neg_mild-moderate-geneName; 41392_2023_1466_MOESM4_ESM.xlsx-age-neg_severe-geneName
Caption: of age-pos genes that were highly expressed across cell-types (Supplementary Fig. 5a and Data **S3**)  Supplementary Data S3

Paper: PMC10200789
